Paper: PMC10300554 (part 2 of 2)
Source: Rummagene, which extracts columns of genes from supplementary tables. Genes are given as human symbols even where the study used another organism, and not in the table's order.

Column: mmc6.xlsx-CD14-Unnamed_7
Genes (1748): TGDS, STARD13, ERMP1, OLIG2, DNAAF9, FOS, KLHL9, PKDCC, MRPL45, UQCRHL, SIRPA, SLC1A3, AKAP8, DRD5, CST3, VPS37C, MKRN1, EPGN, FXYD5, ZNF692, FAM187B, IFNAR2, FNDC1, KRCC1, ADCY10, KYNU, JAML, COX20, POMZP3, WDR4, CEBPA, CDYL2, HMGN2, FMOD, SGMS1, APBB1IP, PCF11, PLBD1, IRF5, NRGN, LSM3, RPN1, ARFGEF2, IGIP, TRIM9, TCAF1, IGLL5, SKP1, GPR35, NENF, MRFAP1, NPR2, KHDRBS1, APOL2, TTLL1, RAP1GAP, OSBP, IER5L, TNFSF10, SIGLEC7, ELOA, KLHL5, SFSWAP, TAMM41, TXLNB, LRGUK, TM6SF1, SAMD11, RNF223, OSM, FBXO33, TMEM138, NFKBIZ, VDAC1, SNAI1, ACTA1, KCTD7, RPS21, USP3, ZBP1, SLC22A4, JAK1, FCRL6, ARRB2, CDC25B, COMMD8, CTSK, UBXN2B, GNGT2, CCDC167, FFAR2, NT5DC4, ARHGEF19, SH3BP2, NDFIP1, ZNF77, PDK4, GRSF1, AP1M1, SPOCD1, SHOC2, RAB38, ZNF143, OCM2, PICALM, HPS6, MOB1A, FBXO21, MOB2, FOSL2, ZFAT, ITGA4, DNAJC13, CHST2, TAF12, ADGRE2, TMEM144, ST6GAL1, KNSTRN, PPP1R35, STX18, CSNK1G2, CDT1, ASGR1, BTG2, IGF2R, REEP3, RHOT1, THEM4, TRAF3IP2, LCMT1, CHMP4B, AGRP, NSFL1C, METTL21A, SHQ1, PRP4K, FBXW2, KMT2E, PLEKHM3, RFPL2, P2RX7, PIWIL4, BATF, YY1AP1, ASAP1, LSM4, LYRM7, TUG1, CBS, FAM78A, CBFB, MYADM, MRPL1, PPP2R5A, MCL1, TREML2, MAPK14, CRELD2, C18orf63, FOLR3, NBPF9, TMBIM6, TCP10L, KLRF1, ARHGAP35, FAM20C, RPP40, MBNL1, UPF2, TOMM20, F3, NFAM1, POC1B, SLC38A9, PLEKHG6, ITPR1, TBC1D1, RABGEF1, RPL24, KCNJ5, LDB3, PSMF1, DR1, MXD3, CDC123, RNF166, DOK2, ZNF625, CTDSPL, CALML6, TNFSF13B, TPRG1, JPH3, SP3, FCN1, GBP3, C12orf71, MBD2, ARL14EP, ARL11, MS4A6A, CKAP4, PALM2AKAP2, RAB10, CANT1, CENPC, NSMCE2, HLA-DRA, GAB2, TMEM170B, PTDSS1, MICAL3, EDN2, ANP32A, FAM220A, YPEL5, CYTH1, RNASE6, TAGAP, CHD7, CCL17, TNFAIP2, KIFBP, MIF, ERMN, PDHX, HGH1, PRDX6, SRC, LMF2, MPPED1, CITED2, BCL3, CEBPB, EIF4EBP1, ARHGEF3, ASL, CSNK1D, MED13L, SPCS3, CALHM3, CISH, OR52K2, KCNJ1, CBY3, SH3TC2, TMEM127, USP4, MRPL21, POU5F1B, PI4K2B, CD300E, RMND5A, ZCCHC24, IRF2BPL, KBTBD7, METTL22, PLAUR, RPL38, TMEM167A, FCER1A, NSUN4, CHCHD5, YWHAZ, NPPB, CPLX1, DHFR, MAPRE2, DMXL2, SMIM13, IDNK, RABGGTA, PDE4B, CEP68, OGFRL1, ELL2, CTCF, EXOC4, RELA, NBPF14, C1QTNF7, SUSD6, GADL1, MON1B, FNDC10, ST14, ANAPC16, TTC7B, SNN, SPTLC2, KCTD12, IER2, CTSS, BMP2K, FLACC1, KLHDC7B, ACAD11, SMIM3, MIDEAS, ZNF668, PTPN1, NR3C1, TFAP4, FGD4, XIRP1, LINGO3, RHOU, DDI2, MEGF9, TACR1, PTTG1IP, BATF3, SOST, TANC2, PELI2, CCND2, GIMAP1-GIMAP5, C7orf25, BANP, OTUD1, WSB1, CREB1, SESN3, SLC44A2, H2BC13, RUBCNL, TMEM252, PAK2, TCF7L2, SMAD4, LYN, CACUL1, CUL2, LONRF1, RNF114, NACC2, ETS2, LRRK1, RBP2, ZNF706, TTC23L, TTC32, AGTRAP, CEACAM4, ZNF697, BCL2L11, SIK1, HLA-G, SAMD8, UNC5C, MYC, OPA1, ORC2, CCDC170, RNF122, ZSWIM4, MGME1, OR10P1, RFX3, CMKLR1, PRRG4, LRFN1, PMS2, ZCCHC7, ARMC5, IRS2, ZNF34, C10orf95, SNX32, SLC35B1, NCOR2, PID1, CARD8, GPR65, ARHGAP12, CYP27A1, CYGB, SORL1, HSPA6, UBC, MAN1A2, IFI6, OSBPL8, RAD23B, BTF3L4, H1-7, RPL21, FCGBP, PPP2R1A, DHRS1, METRNL, TASOR, PRXL2B, KCNA2, C11orf21, DISP1, SLC25A51, SIRT4, INO80D, PAK4, GTF2F2, FOXJ2, PLEK, TBC1D31, SMIM11, HACE1, PTPN18, ANKRD31, ZNF561, TSNAX, TET3, ARMH1, CDCP1, MLPH, NNT, DNAJA2, GPR20, WDR89, ST8SIA4, IVNS1ABP, COPS8, LRRC37A3, DDAH1, THBD, WIPF1, NLRP2, CLIC4, TKTL2, SERPINA11, ZDHHC18, GTF2E2, ASH2L, PITHD1, NDUFB4, ZNF724, RUBCN, SWI5, SP1, SLC36A4, LRRC4C, YPEL2, HERPUD2, GPD2, CNGB1, ACSF3, DCANP1, PRKCQ, CCNG1, TMEM216, PTGES, TEF, TBC1D22A, XRN1, NKAIN1, HCAR1, IPO7, GAPVD1, CERS4, GADD45G, TM4SF4, SIGLEC16, BLM, CD1C, TMEM41B, FYN, UPK3B, SNX13, PCNX1, UQCRC2, PRORP, SULT1E1, COPZ2, SLC25A19, OTULINL, PMFBP1, SRL, TEX44, CDS2, NPIPB15, MTSS1, MAP4K3, CYP2A6, NAV1, TTF2, PHOSPHO1, CACNG6, C1GALT1, ITGAX, MATN1, MSL1, S100A6, ZFP36L1, SLC9D1, LILRA3, MPEG1, NARS2, TENT4A, CA6, ANXA3, FGL1, SPINDOC, CTSB, DLGAP1, MRPL55, CASR, ATP6V1C1, VCP, SLC1A4, RAB32, TIMP2, RNF19B, COX10, MAP3K7CL, CTSC, GLTP, MAP2K2, UBAC1, RAB37, LMNB1, NCF2, ANKDD1B, AACS, ATOH8, SELENOT, YWHAG, MAP6, CMPK2, SP110, MAPK1, LARP1, DNAJB12, NDUFV3, USP10, GUCY2C, PDE5A, FCN2, ITPR2, PSPC1, TTYH3, AVL9, PWWP2B, ADAT3, GPD1L, SRSF1, ADAMTS8, CD44, BOLA2, CD53, CPVL, CXCR5, SLC49A4, GIMAP4, MZF1, IFT57, ARL17B, PCGF3, MFNG, RNASE12, CDC5L, ITPKB, RAB17, SND1, GARIN4, NOS2, AZIN1, RBX1, GGCT, IRAK3, CNBP, FDX1, TGM3, SLC5A4, ZNF606, KDM7A, ILDR1, TRAM1, CUL4A, DUSP6, TRIM62, BDH1, LGALS2, CELF2, EBLN1, IFNGR2, REV3L, EPSTI1, FKBP4, SMKR1, CHLSN, PPP1R2, NIPAL3, SPOPL, GRB2, PNPLA6, PAQR7, RIPK2, CDCA4, TBC1D5, COL4A1, CEACAM16, CDK12, BICRA, CMTM6, PIGZ, KLHDC10, SYT15, RBM15, RPUSD4, DTWD2, EIF4E3, ZNF496, C1QTNF3, RPS15A, PLXNA1, NUTM2F, NEU3, CMTM2, GPIHBP1, NUP50, CRHR1, SIGLEC1, SCGB1A1, N4BP1, NANS, TRDMT1, MYSM1, AGPAT5, ZNF429, PDIA4, PRF1, EIF3G, CYLD, RSL24D1, TM4SF5, PABPC1, SYK, FBXL20, POLR3K, FMNL1, IL12RB1, ALCAM, TMCC1, NUCKS1, ECHDC1, GZMM, TRIM44, MANEA, C4orf36, ZCCHC2, IMPA2, FBXW11, ZDHHC8, U2SURP, ECI2, CD47, SCIMP, CCDC57, CD300LD, SNAPIN, FSTL3, NPTX1, CD33, TLR10, ITGB3, MSTO1, TNFRSF8, MFSD1, FIGNL1, SEMA7A, UBE2J1, CFAP126, DDHD1, WRNIP1, NID1, CRIPT, VWA3B, ACKR3, FAM153A, NUP42, COG2, FAM107B, CYTIP, GPR19, MRPL46, PTPRH, TK2, CD300C, CFAP61, FBP1, XTBD1, ISG20, DEGS1, RPS6KA1, SLC28A3, IL1R2, XRCC4, HLA-DQA1, PAXIP1, WDR1, MUL1, DENND2C, NECAP1, ZFAND3, PIM3, PSMB1, DEDD, CD34, MVB12B, CCDC88B, ASIP, FBRSL1, METTL2B, SOX4, GIMAP2, CMTM7, WNT11, PATZ1, CHRM3, ZFP69B, RNF126, HS3ST1, GORASP2, IFNAR1, LYZ, ATG16L2, MNMIP1, BHLHE40, OR10AD1, OLR1, DNAJC12, PML, PPP1R15B, U2AF1, CAB39L, FOXN2, HMGN4, SEC62, IL18, CDK13, AHDC1, NME4, FAS, TNFRSF14, YIPF4, VIM, FCGR3A, VWF, ALOXE3, PPT2, GGTA1, ALOX12, BCL7C, ACTN1, BMP8B, H3-5, BTF3, ARL15, GCNT2, HPCAL1, CHST15, DCPH1, DHX34, GSAP, VPS18, LBH, CCDC88C, LIN7C, SLC2A3, GRIN1, GNG7, ATP8B1, LRRC27, DENND3, OLA1, ROPN1B, SLC38A2, STK32B, HIVEP1, VIL1, ZBTB7A, ERICH6, ZC3H3, MRPS26, STARD7, TMEM11, SNRNP48, RNASE1, GALNTL5, NBPF15, BRF1, SMU1, ARHGAP25, SAMD7, USP2, SYNGR4, ZFAND4, RFX2, MBD5, CD300A, AHR, HPD, CENPS, FTH1, TMEM177, ZFYVE27, THEMIS2, CD38, SYNE3, CBX4, RECK, EGFL7, ZNRF2, DIPK1B, RGS10, SLC12A7, NCKAP5L, FUT5, YWHAE, MARVELD1, CPEB4, CCL19, SEC16B, ARK2N, ZSWIM2, TICAM2, PALM, LDLRAP1, TIAM1, TNS3, C7orf57, UBA2, SMIM15, UTP11, FBLIM1, DNPEP, IQSEC1, RNH1, STK10, SLC9A8, GOLGA4, LPP, LY86, RFT1, MAPKAPK3, HS2ST1, TMSB10, NFKBIA, GRAPL, HRH1, MFSD11, NFE2L3, RBPMS2, ITGB2, CLEC18C, SGMS2, DNAAF4, ODC1, NUFIP1, SERPINA1, CHD1, ZBTB47, PEMT, TLR4, LGMN, MOB3A, COLEC11, MRPL14, RUFY1, PFKFB3, CEP192, RIT1, H6PD, GBE1, ZNF267, SLC19A1, SRSF12, IL17REL, MDFIC, ACBD3, CYSTM1, VRK2, NEURL3, CYSLTR2, RXFP2, EXOC2, RBM33, C9orf72, BSND, KRABD3, TM4SF20, RBP7, SAXO6, NAGK, DLL4, TSHZ2, AKR1A1, NEURL1B, CD58, SKOR1, GYPE, QKI, F11R, LCP2, GOSR2, CXCR4, SULT1A3, RUNX3, MCM9, HNRNPF, ACAD9, TCTN1, SH2B3, RPS14, NLGN1, NUP210, MYOT, MNDA, KLHL8, EDN1, AICDA, MKX, MPHOSPH6, ADGRD1, FAM111A, TMEM191B, MTMR12, DNAJC5B, CNRIP1, GASK1B, ZNF594, PPA2, NVL, RAB11FIP1, SLC16A12, EIF1AD, PIP4P2, TMEM185B, FKBP5, MTCH2, MBOAT1, GIMAP8, ZMIZ1, RASSF2, RRAGD, EDEM2, CIMAP1B, LSP1, SLC39A9, GAPT, TMEM92, CXXC5, CD2BP2, ASGR2, FOLR1, MAT2A, GRAP, TMEM250, USP38, HNRNPA1L2, KLF11, COQ2, TBCB, OR52K1, THBS4, PHTF1, GCNT4, PTGER2, EIF3L, AP2S1, KLF2, PPP1CB, DAPK3, RNF112, ELAVL1, FAM117B, UBE3C, PLSCR1, IRF2BP2, OLIG1, CD82, AOAH, BSG, AK2, CD83, GPX3, RNASEH2C, SNX19, HRH2, COPG1, CD300LB, KRT8, ZNF710, CD14, HRAS, CX3CR1, CLEC6A, ENAH, SLC14A1, ARF6, ERGIC1, NEDD9, TIAL1, GLI4, RAB22A, PLXNC1, GFRA2, ABHD16B, ALG9, BTLA, XPNPEP3, IQCJ-SCHIP1, EEF2K, GLDC, HEATR6, RAB33B, ALKBH5, ATF3, CD69, SLC16A1, NRARP, AGTPBP1, NCOA1, ABT1, SPMIP3, SPATA31G1, NEFH, PLVAP, SEC11A, NBAS, ARRDC2, FOXI1, MAVS, KCNG2, MRPL28, TRIM69, IQGAP1, PJA2, ATF1, HNRNPR, PEBP4, ACSL6, CDX1, ST3GAL1, THG1L, SPAG6, LRRC8C, ZBTB11, SFTPB, DYNC1LI1, PTMA, HAPSTR1, ZBTB10, TIMM29, HEXIM2, MAU2, DYRK1A, IRF8, PLXND1, RAPGEF6, BAG5, CREG1, AGO1, POLR2A, STEAP3, CIDEC, TANK, ZNF627, RPAP3, C5orf58, RNF168, CCDC200, TAS2R40, TFEC, PPP1R8, EYA3, TMEM65, EFR3A, TRAF6, FXYD4, LIM2, LRRC32, RAPSN, QSOX1, LRP8, FAM111B, RASGEF1B, GTF2A1, FPR1, SPEN, SULT1B1, ZNF287, PIK3CD, LRIG2, ACSL1, RAP2B, TXNRD1, CRTC3, RPP21, RNASEH1, ALDH3B2, SEC61B, BCL2A1, YTHDF2, LPGAT1, TLE3, ZNF787, FEM1C, RNF38, KLF9, CCNL1, TM2D1, HBEGF, ZNF778, NFX1, CLEC2D, SRGN, CYP2S1, DCTD, IL10RA, FGD3, ARL5C, BAZ2B, RFK, KCNE3, SDE2, RBL1, CASTOR1, FGF14, JUN, FGD2, RNF135, NDUFB3, HIPK3, DDX1, GPX7, SLC39A13, KLF4, REEP5, PLCG2, MFSD6L, KLF12, OSTC, LIPM, GPCPD1, TBC1D19, DMXL1, PLB1, SLC38A6, INKA2, ADGRB3, CHST12, RLN3, FKBP6, PRKCH, ARHGAP17, FRMD3, CCRL2, ZBED4, GLIS2, TSHR, HNRNPLL, TMEM123, STX11, SIRPB2, TMEM154, ZNF236, PTH1R, FOXP1, TNFRSF10B, ETF1, DLL1, GRK5, DEF6, ATP6V1B2, BTG1, PGBD2, GALNT3, MAP3K1, HMGN3, NUDT3, EED, PTP4A2, EPG5, EIF2AK1, C3orf49, ANKMY1, SNRNP35, C5, PRR14, NCEH1, ATOX1, GPX1, INPP5A, POFUT2, CAMKMT, GPR132, SLC20A1, SELPLG, PARP8, ANXA1, MACF1, KYAT3, ZFP36L2, SINHCAF, AGAP5, ATP6V0A1, SLC17A5, HK2, BRD1, NAAA, PTGES2, ZNF629, SLFN11, ARID3B, TMEM131, CMPK1, CCNI, MMP2, SORCS2, KRT13, RNF144B, RXRA, RTP5, GFPT1, ARMH4, CPM, MAFB, SOCS3, PCP4L1, PCBP1, FSTL4, BCAS1, SKI, TRIT1, CLEC16A, ITPRIPL1, GRM7, CLMB, THAP12, ZC3HC1, SH3BP5L, TGS1, VNN1, RNASE2, SLC47A2, PROC, RAMP3, NSMCE1, DHRS9, TLR2, AGPAT3, ZFAND5, HSD3B1, NEUROD2, MYEOV, PCIF1, GLT1D1, SNX18, MEF2C, AUH, TARS3, H1-1, C19orf12, CRTC1, DUSP22, SNX33, ANKHD1, TRMO, RCSD1, RPS12, ITGA6, NRROS, NAPG, ARPC5, MAP1LC3B2, APOL3, PLLP, PIGV, TMEM201, SHB, H3-3A, SPAG9, SERPINB9, ZHX1, STMN1, KCMF1, NICN1, TARBP1, MTURN, SLC30A1, DNER, ADD3, COXFA4L3, LRRC8D, HMGCR, DSCC1, SLC25A24, CSE1L, HES6, ALKBH1, PLA2G4A, TOR4A, FOXE1, LMX1B, MPZL1, OSGIN2, DOHH, NCAPG2, PAG1, ZFAND2A, PIEZO1, KLRC4-KLRK1, MORN3, CCDC69, C19orf47, AKAP11, SMARCC1, TMPRSS13, CCNT2, VAV1, NEMF, SLAMF1, ANXA6, PTS, TET2, WNT4, OR6S1, KLF13, KLRG1, DRD3, TMEM230, AMER3, IGH, ZNF217, CRYAA, KIZ, FLYWCH2, MTMR3, UBE2D2, ASPG, C2orf42, MIX23, UBL3, CYP2A7, MANBAL, CRYBA1, TSGA10IP, BCAP29, SP140, XBP1, DCLRE1C, EEFSEC, MKLN1, CALHM6, KIF1B, RSPH3, TUBA1A, TRA2B, IL7R, PELI1, RREB1, ENO1, MYCL, CA4, PLEKHM2, ERAP2, NUMB, MPO, RABGAP1L, RAB31, PPM1H, UBE2D3, OR6N2, PTGES3, SLC35A4, ZNF516, NRF1, STAMBP, CSK, SLC24A4, SMARCA2, TMEM51, VPS53, OR56B4, KLHL33, MBP, DEPDC5, IRF2, ZNF786, TMIGD1, WNT7B, MAN1A1, FBXO32, ANTXR1, CD9, KCNN1, ADGRF3, ARL4C, RHOB, FAAH, EFNA5, KLHL36, USP25, TACSTD2, AFTPH, CHRNA9, BMP8A, JDP2, NDST1, CRYM, ZC3H12A, ETV6, OXR1, CSF1, NIPBL, CES4A, TNFRSF1B, ZNF281, KCNS1, SLC15A2, CD48, PPIL1, NMNAT1, VPS8, ZNF395, HDAC11, PDP1, RAB8B, ITM2B, COMMD1, DNAJB1, AP3S2, TPT1, CD7, RAD51, CBX7, CTSH, TSHZ3, CHRDL2, TOM1, JUP, AMD1, LIX1, CPQ, INAFM1, FBXO36, TAC4, DCAKD, STMN3, CLN8, CPLX2, HAVCR2, UFL1, SAMD4A, CA13, CALM1, DCP1B, COMMD5, ERG, RAB7A, ZNF592, NARS1, CCM2L, ANKRD40CL, CCDC149, GNA12, NT5C2, PRMT2IP, CRACDL, DYNC1H1, CLDN9, PLAAT2, TEKT1, PRR18, TRAF3, CEP170, ZDHHC19, RMP64, ANPEP, CYP20A1, SERPINB1, ZYX, FBXO48, GRPEL1, CPSF6, OOEP, HUS1, KCNA3, IPO11, ACTR3, PCBP3, TNFRSF10A, RAC2, MCM5, FAM86B2, ARG1, CD1A, SNX10, PILRB, SQOR, TRAPPC9, LTBP2, IER5, SNRPB, E2F3, ZSCAN10, FCGR2C, HMGA2, CATSPERZ, GLRX3, GOT1, HLA-DQB1, TIGD3, NETO2, GREB1, TBX19, EPCAM, GRK3, TAGLN2, DCAF5, ALOX12B, SLC16A11, TMEM131L, CLEC4E, CIBAR2, PSMC4, ANKRD11, COA7, LRRC37A, NOC4L, DZIP1, SRGAP2B, SMN1, EXOSC6, KLF6, UCP3, FOLR2, TRIM7, AP5B1, VSX1, RRP1, PGM2, NARF, PLGRKT, ATG3, DRAP1, VTI1A, LDLRAD3, CREB3L1, DHX37, HLA-DRB1, TMX1, ZNF652, ZNF407, LNX2, ADGRE5, PDGFRA, HSD17B12, PRSS57, MAPK13, TLL2, GNAQ, FOXL2, TSPAN2, ZKSCAN8, CD2, ELOVL5, SEMA4D, FOXK1, H4C8, DDIT4, MMP17, SH3GLB1, CYP2F1, TBC1D2B, GALNT9, SLC12A2, AP3B1, CIMIP2B, C20orf203, RNF187, SART1, MMADHC, UBE2H, IRF4, BABAM2, GSTP1, RIOK2, GTF3C6, CARMIL1, CHMP7, SCCPDH, DHX35, PPP3CA, MTCL3, SNAP47, TENM2, NPIPB7, TMED10, DGUOK, SLC46A2, TMT1A, TMC1, MTMR6, TBC1D9, EGLN2, NPC2, NOCT, PRR23E, NLRP6, EVI5, VEPH1, FCRL2, SFT2D3, ZNF184, MS4A14, CCDC83, RPSA, ACKR5, HIKESHI, FASTKD2, PLEKHO1, LAMB3, GLRX, RALB, P2RY2, NPAS1, EPM2AIP1, C2orf76, GNLY, HMG20A, MAP7D1, CNOT10, DUSP1, CLRN1, CRISPLD2, HAAO, MYOM1, ANXA2R, SLC30A3, KCNIP1, CHD9, PLEKHM1, CHIT1, CHSY1, CSTB, PRKDC, ANP32D, ATXN10, KIAA2013, APLP2, RPS6KA4, TMEM176B, MPZ, KIAA0232, SUGP2, BCL6, GLYCTK, SLC6A3, DEGS2, CCDC32, TICAM1, IFIH1, FURIN, MDM4, DYM, TGIF2-RAB5IF, DARS1, OVOL1, EBPL, ZW10, NLRP3, RAB18, SLC23A2, MFHAS1, FUCA2, TBX1, MYL9, CCDC18, WASHC2C, SLC16A3, LY96, PLPP2, SERTAD2, TRA, DNAH1, PTAFR, OSTF1, POLI, SPACDR, RNF138, GOLGA6L9, FOXO3, LITAF, DUSP5, AKIRIN2, SOWAHC, TIPE1, PLAC8, SEC24B, HERPUD1, PPTC7, MSH3, CDC42EP3, IKZF1, ADGRE1, RPSA2, SCARB1, MEF2D, ZNF626, GHRH, TARS1, SLC5A11, CD5, CD6, KCTD6, MRPS9, SEMA4F, KCTD15, ZRANB1, RPLP1, AFF1, POLE4, SCRG1, TREH, STXBP2, TMEM33, TNFAIP3, ZNF763, SENP1, TG, NBPF8, SP2, DYSF, EREG, GRHL3, PDCD1, CDKN1A, YY1, BNIP3, CCDC175, TMCC3, ZNF565, CHST5, ZNF467, CDC27, GGTLC2

Column: mmc7.xlsx-Supplementary_Table_7-Unnamed_6
Caption: HCs in CD4+ T cells, CD8+ T cells, and monocytes, related to Figure 2, **Table S7. Differential ChromHMM regions between AS patients and HCs in monocytes, related to Figure 3**  Table S7. Differential ChromHMM regions between AS patients and HCs in monocytes, related to Figure 3Differential ChromHMM regions (p < 0.05 Fisher exact test) in monocytes. Region_name, position of differential region; size, size of differential fragment in bp; AS, presence in number of AS patients; HC, presence in number of HC; loop_name, position of interacting PCHi-C loop and interaction score; loop_gene, name of interacting gene (“.” if none); ProxGene, nearest proximal gene <50 kb; ProxGene_Dist, distance to proximal gene in bp; state, ChromHMM state as Figure 3B
Genes (1057): CCR6, RB1CC1, CAVIN3, GRIP1, TNFSF8, SEMA7A, ARHGAP22, RAB3GAP1, C9orf72, C1orf74, BRD3, BOD1L1, UBXN2B, COL27A1, PLCG1, NDUFB9, UTP25, DLGAP1, CDC20, AP4E1, MKRN1, PRAM1, EAPP, FCER1G, PACS2, LRP1, PIK3R2, LDB3, ZBTB1, MTHFR, WDFY2, SPATA13, MTF1, TRPM1, GGH, NIPA2, TRIM21, KDM4B, TNS3, AGTPBP1, TBC1D14, NRAS, TLN1, BRF1, GIMAP8, UBAC1, PHACTR1, TGFBI, ZFP3, CAPN13, CD6, PDE7A, TCF20, ESAM, TDG, RAB11A, AKIRIN2, SLC43A3, ASAP1, LCP1, KDM3A, CCL18, SSH1, PRRC2C, COPS7A, GNB1, HDAC4, ABTB2, STX11, ARHGAP31, BORCS5, DTX4, PLEKHM2, QSOX1, CDNF, FST, EDEM2, ZNF500, BTG2, MAML3, C17orf58, DNAJC1, ZNF529, RAB5B, MX2, TNFSF9, ARHGAP25, CREB3L1, METTL21A, TXNL4A, LTA4H, MTA1, DOCK7, TMEM270, KCNN4, FGR, CCDC190, RHOG, KMO, NOD1, CHD8, PLBD1, AUP1, HM13, PAPLN, ZBTB45, HAUS8, PSME4, LPCAT4, LUC7L3, MLEC, FAM81A, FNDC3B, OCIAD1, TXN2, ZNF597, PTPRO, PHACTR2, CXCL5, RWDD1, STX6, FBXW2, ADCY4, FOXN2, NDUFA10, CX3CR1, KRT80, HPSE, MNAT1, DNMBP, MRGPRF, NFE2, TM4SF20, BCL2, SEL1L, ZFAND5, DCBLD2, PPIP5K2, CUL3, DENND3, C6orf120, CTDP1, MAP3K12, C1D, PKIB, PRKAB1, ALOX5AP, PLEKHG7, TMEM88, PSAP, LIG3, IL1B, MCEMP1, TNFSF13B, TPP2, PKD1, SVIL, FNIP1, CARS1, CYRIB, IL1A, DCUN1D4, SLC18A1, GNPAT, POGLUT1, TMEM8B, NNT, DENND1A, APLP2, MED28, OSBPL8, IRF1, STARD7, PIK3R1, PCDHGA1, VPS35, CARD19, SMIM11, B4GALT1, PLEKHG6, CCNYL1, CDKN1A, ACSL1, PLCB1, ATP1B3, CD5, RABGEF1, NBPF9, FKBPL, VAV3, CYP2R1, LEPR, KIF13A, INTS8, EVX2, CXCL3, SH3BP2, VPS53, TMEM74, UBE2J1, ATM, MEOX1, SMUG1, ADD3, AFG3L2, CMTM6, RXRA, CORO7, ALDH16A1, SH3BP5, TREML2, PTPN18, NAA16, ERCC1, PLGRKT, CYP2U1, POLR1F, ADCY2, XPO6, KLHL31, PTPRC, PLCG2, GPAT3, TPCN2, RUFY3, GUCY2D, GSG1, FADS2, CARHSP1, MACROD1, CDC123, NAA50, PEPD, FDFT1, SH3BP5L, POC1A, ERG, PLIN3, LMBR1L, MYD88, CYREN, FMN1, CTSD, BCL2L13, BICC1, ZNF217, SLC29A3, LSM7, NDN, RAB2A, ST14, TM9SF2, TTC19, GAS7, DERL1, DEFB135, IQCJ-SCHIP1, TBXAS1, GTF2H4, CASP8AP2, CAPG, GPD2, GSAP, BRD7, TG, PIM1, MGST1, MEFV, FCMR, GUCD1, SLC39A11, RNF138, BPI, SPATS2L, CUL2, KCNIP1, USP24, STX7, MIDN, ALPK1, CAPZA1, ARHGEF3, PPP2R5C, TRPC4AP, ARMH1, NT5DC4, CKS2, MAP7D1, FOSL2, VAV2, MYL12B, RUSF1, DMRT3, MFSD6, SLC40A1, EAF2, DNAJC7, COPG1, NFKBIA, RHOU, CREB1, CLINT1, MYO16, IL4R, RAB21, NCKAP5L, RHOB, CDK4, MYO1G, CNOT12, DYNC1LI2, GOLPH3, VCAN, CBFA2T3, DGKA, UNG, SLC38A12, MVB12B, NLRP1, RGS14, USP3, CLEC12A, TET3, TRIM27, BACH1, GRSF1, RSPH9, SMCHD1, PTPRJ, F5, MXD3, COL23A1, RIPK2, UBE2E1, CILP2, SLC25A37, MYO1D, IRAK3, MMAA, BRD4, DECR1, TMTC2, ATG16L1, RAB35, CATIP, VMP1, MFSD1, LARP4B, SFN, MBP, PCGF5, SUSD6, ALG1, PRCD, TRIM52, NXPH2, SYNPO2, FAM167A, HOMER1, ZNF746, IL21R, THADA, EMC10, UPB1, CHD4, WDR43, DIP2B, MRFAP1, IL4I1, KRT23, MYO1F, ZIK1, MAFK, PEDS1-UBE2V1, CHST12, UBE2B, NAP1L4, API5, DZANK1, NUDT6, BCL9L, CD200R1, STRAP, OSGIN1, CHD1L, ARMC9, CDK13, TTYH3, IDH2, PLEKHA5, FAAP20, MTRR, NNMT, DOCK2, C5orf22, ADAM17, CDC42EP2, MEGF9, WDR91, TRIM7, CEACAM19, RASA1, PATL2, H3C14, CDC25B, TMEM70, SCFD1, KCNK5, GTPBP8, WDR75, ZNF639, INTS13, STK38L, SNTB1, VPS37C, NOPCHAP1, MBNL2, SUMO2, PRKCZ, GPR62, CCNK, LGI2, CCDC12, KIAA0232, SLC5A9, CLU, MAML1, GGCX, DPAGT1, ATP1A1, FAM220A, TACC1, TOM1, PAPSS1, GFOD1, PTPN2, SHB, CMPK2, PRR7, MIER1, BUD13, ARPC1A, ADSS2, BEST1, RASSF3, RPS6KA1, ZNF512B, GNAQ, RGS2, FER1L6, BATF, BTF3L4, PSMG1, UXS1, ALOX5, SLC22A15, CLEC18B, NACC2, ATOSB, SIK3, ELANE, AVPI1, SMAD7, HERC5, MAPK6, NDUFB4, HTR7, TBC1D1, NTMT1, SLC7A7, B4GALNT3, WRNIP1, ATP6V1B2, MR1, SGMS1, CENPM, EZH2, ZNF689, IQUB, IPCEF1, TIMM10, LBR, GTF2B, TAF8, FBXL3, TPD52, CPSF6, ZNF706, WDR82, ZMIZ2, OPN3, GATD3, FSTL1, MAN2A2, ZC3H12A, FNTA, YJU2B, ABCB10, IRAK1BP1, HLA-A, CDC50A, FAM107B, ATXN7L1, RELB, OAF, STMN1, OXSR1, VPS26C, MTUS2, RNF187, FAF2, SUPT16H, OGDH, ANK3, AKAP8L, CCN6, COTL1, CCDC159, TTC7A, CRACDL, MKLN1, NOTCH2, SQLE, GALR1, UBE2S, UTP23, TRMT1L, PRIM1, DAP, DSC1, KYNU, CYFIP1, DOP1A, BRIP1, CASP1, CDK6, CLUL1, STK39, TSPAN3, CLK3, ERN1, TLE1, LENG9, ZNF92, USP33, KCMF1, LRRC20, TNNI2, MOB3A, SUDS3, SYNE1, DGUOK, NADK, SHARPIN, NUDCD1, RUNX3, TTLL4, CCDC102B, SIDT2, CGAS, USP38, APBB1IP, DCSTAMP, AKAP13, HLX, SRGN, SYN2, KAT2B, PACSIN2, AGPAT4, HNRNPM, LILRA6, SWT1, LDLRAD4, KIAA1191, SFXN5, PPP1R18, INSIG2, TXNDC11, GSK3A, CAST, PPIL4, ALOX15B, NFIA, NIPSNAP2, GM2A, SH3GLB1, HARS2, TERF2IP, MFSD2A, PRTN3, PCNX1, ERV3-1, CISD2, ABHD5, SRBD1, CTDSP2, NID1, ABHD2, SLC25A32, SH2D6, ARHGEF26, ENTPD1, DGKD, RAB1A, SCAF11, SSBP3, STOM, DAB2, CEBPB, PIK3AP1, C10orf71, PPM1H, PTGER2, ADAP2, AMZ1, STK10, CCDC149, NENF, CERS5, ST3GAL6, HPCAL1, SYT17, SPPL2B, TDP2, FAM91A1, DNAH17, DMXL2, NRG1, RRP1, LMTK2, LRRFIP2, POLR3H, IFIT5, OTULINL, RNF19A, IFT43, USF3, ING3, CASP8, PLXND1, ITPRIPL2, KDM3B, NTHL1, CCDC146, CENPC, PDIA6, ERGIC2, PRKCH, GASK1B, LY75-CD302, CEP120, DACH1, KYAT3, WDR37, CFD, ZNF234, SLC38A10, RAB30, POC5, HYCC1, TMEM50B, ITGAL, TRIO, ROCK1, FHL3, EOMES, TLR4, SFTPB, CLDN10, TAF9, HMGB2, ARGLU1, KMT2D, ST3GAL1, DEFB136, STK32C, ZFR, SSTR2, GATAD2B, MSH6, SLC36A4, CCR3, TAF12, RASSF4, ALKBH5, UBE3A, SH3TC2, MNMIP1, ADRB2, ZYX, EYA3, CHD2, NRGN, SORL1, EMILIN2, PSME2, HSP90B1, SNIP1, STAB1, MAPRE2, MYSM1, MED4, RNF44, PARG, IKZF1, TAF2, SMG1, CARS2, ARHGAP45, PAK1IP1, TXNL1, VEGFA, PRICKLE4, ZBTB16, WDR59, ELOVL6, ACTR3, ADORA2A, ANP32A, GSE1, INO80, WDR49, SUB1, LIAT1, CD302, DUSP22, ATR, EDRF1, ITPRID2, NBPF8, TCF4, ABLIM3, FBXL5, BLOC1S6, KIF21B, ERO1A, TMX1, PLEC, DIAPH3, HMGN3, EED, ITPRIP, DCAF8, MAML2, ARL6IP5, KRCC1, GLB1, PLEKHA7, RALB, MFAP4, MPC1, B3GNT5, ERI1, KLF7, UBE2R2, SLC2A9, ARHGAP27, PDE4D, SEPSECS, GLI4, PRMT2, FBXL13, ACADM, COL4A2, CGGBP1, TMCO1, TSHR, PGS1, KDM6B, APBB2, TMC1, HIPK2, PLSCR1, PPA2, GRIK1, PDLIM5, MED12L, LFNG, NRXN2, RNF19B, FYB1, ESYT2, EIF4EBP2, INSIG1, CKAP5, NUP42, EME1, CD46, GPIHBP1, SLC67A1, UBE2F, TMEM252, SAMD4A, ZNF326, ATP13A4, HNRNPK, CEACAM21, PPP2CA, GDAP2, SEL1L3, PLXDC2, SIGLEC15, ZBTB20, WHRN, PGGT1B, KLF13, STN1, SRPK2, GORAB, CD38, MCC, CENPF, CCDC112, H4C8, LPCAT1, ATF7, CDC42SE2, GNAT1, PTPRE, HK1, PGM5, UQCRH, BZW1, TMEM235, EMP1, SLCO6A1, PLAGL1, PINLYP, TBC1D24, ZNF296, TIAM1, VWA5A, APPL1, KCTD7, SF3B1, CFAP68, GLOD4, VNN1, MYOF, MICU2, SNX14, STK24, SCN1A, OXTR, IFT80, SSH3, TNFSF12, TMEM260, CREG1, AHNAK, TMEM243, H2BC13, SLC35F5, TMEM131, IBTK, ZNF445, CDK5RAP2, HNMT, RNASEH1, SPART, TMEM181, FOXL2NB, UCKL1, SIGLEC11, MTMR2, EXOC3L1, ID2, ROBO3, LMNB1, LDHD, FGGY, ADGB, KHDRBS3, ZNF223, DCPS, FAM53C, SNX24, BOLA2, SPTLC2, ATG9A, DQX1, AP1G2, LPIN2, KICS2, MTRF1, KHK, VPS45, SLC29A1, KCNN3, ZDHHC4, HOXA13, PLIN2, MORC3, EXT1, DST, PICALM, LONRF1, PRDM14, NECAP2, NECTIN1, KDM1B, SLC24A4, RXRG, HLA-F, VOPP1, BOD1, CEP72, LAPTM4A, COX10, TRAM1, TRIM24, MYOZ2, GIT1, COLEC12, ACTL9, SNAI1, C2CD2L, PPDPF, LY6H, POU2F2, ARHGEF28, ARMH4, NUDT14, SLC25A51, CRIP2, CIMIP4, PLXDC1, GLCCI1, TOX2, CD86, NACAD, MS4A4A, MED21, TAF6L, PNKP, ELOVL3, CCDC93, SNW1, CCNY, C19orf67, XXYLT1, INTS10, ANO5, OXER1, NUP153, TMED5, SLC43A2, GPAT4, IL16, C9, LRRC71, GRN, TLE4, KIF3C, ABCB6, CENPP, DHRS7B, TRIM46, DOCK5, CHST15, PPT1, TRIM5, ZNF561, RTN4, CEP192, BID, NLRC5, GJD3, HMMR, FLI1, GATAD2A, LYPLAL1, KCNQ5, QKI, LURAP1, TMEM123, PLA2G4A, KIF1C, MERTK, BRD1, SNAP91, RCSD1, PRPF40B, CMIP, SLC43A1, TOR1AIP1, UTP18, NOL3, EPB41L5, MYO18A, SDCBP, ICOSLG, SLC9A8, MRNIP, MYCBP2, MED13, CHST2, RBSN, SGPP2, EGFL7, BLM, CDH23, SNX10, AHR, GTF3A, ZMIZ1, SACM1L, KCNE3, SPECC1, MYNN, ZNF516, MYH9, CXCL8, BRWD1, PACRG, COX6A2, UTP6, SLC2A12, IL20RB, ZNF142, UHMK1, CYFIP2, ZNF648, TP53I11, ACADL, C6orf62, VILL, PIEZO1, CACNB4, RAPGEF1, ANAPC10, ACOT11, CIDEC, TPCN1, PRKACG, TUBB6, MED26, USP32, CEACAM16, NCOA2, STXBP6, SLC47A1, BST1, BATF3, KIF26B, PPP1R2, AMBN, DARS1, DOLPP1, DDX47, PIP5K1B, ZDHHC7, ZNF26, VRK2, RAB32, CA13

Column: mmc8.xlsx-Capture-C_oligo_baits-Table_S8_Sequence_and_co-ordinates_of_Capture-C_bait_oligonucleotides_Related_to_Figure_5_and_Figure_S5
Caption: See also Figure S3 and **Table S8**  Table S8. Sequence and co-ordinates of Capture-C bait oligonucleotides, related to Figure 5Control viewpoints are named GENE_control. Promoter viewpoints are named GENE_Pro. SNP viewpoints are named GENE_SNP. Two oligonucleotides were designed per viewpoint. 5Biosg indicates 5′biotin modification
Genes (10): PTGER4, IL18RAP, RUNX3, IL7R, ITGA4, ETS2, LMO2, ERN1, BACH2, ETS1
